Paper: PMC12055005 (part 2 of 2)
Source: Rummagene, which extracts columns of genes from supplementary tables. Genes are given as human symbols even where the study used another organism, and not in the table's order.

Column: elife-101299-supp10.xlsx-Normoxia_positive-FGFR1
Genes (33): AEBP2 AIP ANGPT4 APBB1IP BAZ1A BRI3 CBFB CDKN2A DDIT4 DPF1 FBXL5 FBXW7 FLCN FUBP1 GPR15 INPPL1 KCTD5 KRT80 LDB1 LYZL1 MRGPRX2 MYL6 NF2 NOL4L RCOR1 RNF141 SOSTDC1 TLX1 TSC1 TSC2 TSPAN15 UBE2Q1 WDR72

Column: elife-101299-supp10.xlsx-Hypoxia_negative-HIST1H3H
Genes (1758): AARS1 AARS2 AASDHPPT AATF ABCB7 ABCD4 ABCE1 ABT1 ACD ACIN1 ACSL4 ACSM3 ACTB ACTL6A ACTR10 ACTR2 ACTR3 ACTR5 ACTR8 ACVR1 ADAM33 ADAT2 ADAT3 ADIPOR2 ADNP ADSL ADSS2 AGO2 AHCTF1 AKT1 ALDOA ALG1 ALG11 ALG14 ALG2 ALG5 ALYREF AMD1 AMOTL1 ANAPC1 ANAPC10 ANAPC11 ANAPC2 ANAPC4 ANAPC5 ANKLE2 ANKRD49 ANKS3 AP1M1 AP2M1 AP2S1 AQR ARB2A ARCN1 ARF1 ARF6 ARFRP1 ARGLU1 ARHGEF7 ARID1A ARID5B ARIH1 ARL2 ARMC7 ARPC2 ARPC3 ARPC4 ARPC5L ARPP19 ASB6 ASF1A ASNS ATAD3A ATG16L1 ATG5 ATL2 ATM ATP13A1 ATP1A1 ATP2A2 ATP5F1A ATP5F1B ATP5MC1 ATP5MF ATP5PD ATP6AP1 ATP6V0B ATP6V0C ATP6V0D1 ATP6V0E1 ATP6V1A ATP6V1B2 ATP6V1C1 ATP6V1D ATP6V1E1 ATP6V1F ATP6V1G1 ATP6V1H ATP9A ATP9B ATPAF2 ATPSCKMT ATR ATRIP ATXN10 ATXN2L AURKA AURKAIP1 AURKB BANF1 BAP1 BARD1 BBS12 BCAS2 BCCIP BCL2L1 BECN1 BIRC5 BIRC6 BMPR1A BMS1 BORA BPTF BRD4 BRF1 BRF2 BRIX1 BUB3 BUD23 BYSL C1QBP CACNA2D4 CACTIN CALR CAND1 CAP1 CAPRIN1 CAPS2 CAPZB CARNS1 CARS1 CASP8AP2 CBX3 CBX4 CCDC22 CCNA2 CCNB1 CCNB2 CCNF CCNH CCNI CCNK CCT2 CCT3 CCT4 CCT5 CCT7 CCT8 CD2BP2 CDAN1 CDC123 CDC16 CDC20 CDC23 CDC27 CDC37 CDC40 CDC45 CDC5L CDC7 CDC73 CDCA3 CDCA5 CDH6 CDIPT CDK1 CDK12 CDK7 CDK9 CDS2 CDT1 CEACAM19 CEBPZ CELF1 CENATAC CENPA CENPE CENPM CENPN CENPO CENPP CENPU CENPW CEP120 CEP19 CEP192 CEP350 CEP43 CEPT1 CFAP20 CHAF1A CHAF1B CHCHD3 CHD4 CHD8 CHEK1 CHERP CHMP2A CHMP3 CHMP4B CHMP6 CHMP7 CHRNA2 CHTF8 CIAO1 CIAO2B CIAO3 CIAPIN1 CINP CKAP5 CKS1B CLASP2 CLASRP CLCC1 CLIC1 CLNS1A CLP1 CLTC CMPK1 CMTR1 CNOT3 CNOT7 CNOT9 COA5 COA6 COG2 COG4 COG5 COG6 COG8 COL4A1 COMMD1 COMMD10 COMMD4 COMMD6 COMMD7 COMMD8 COMMD9 COPA COPG1 COPS3 COPS4 COPS6 COPS8 COQ5 COQ6 COX10 COX11 COX15 COX17 COX6C COX7B CPAP CPSF1 CPSF2 CPSF3 CPSF4 CRAMP1 CRAT CRCP CRISP3 CRK CRKL CRLS1 CRNKL1 CSE1L CSF2RB CSNK1A1 CSNK2A1 CSNK2A2 CSNK2B CSTF1 CSTF2 CSTF3 CTBP1 CTCF CTDNEP1 CTDP1 CTDSP1 CTPS1 CTR9 CTU1 CTU2 CUL3 CUL5 CWC15 CWC22 CXXC1 CYC1 CYCS CYFIP1 DAD1 DARS1 DARS2 DBF4 DBR1 DCAF1 DCAF13 DCAF7 DCLRE1B DCP2 DCPS DCTN1 DCTN2 DCTN3 DCTN4 DCTN5 DCTN6 DDB1 DDOST DDX10 DDX19A DDX20 DDX21 DDX23 DDX24 DDX27 DDX39B DDX3X DDX41 DDX46 DDX47 DDX49 DDX5 DDX55 DDX56 DDX59 DEFA1 DENR DHDDS DHFR DHODH DHPS DHRS7B DHX15 DHX16 DHX33 DHX35 DHX37 DHX38 DIDO1 DIMT1 DIS3 DISC1 DKC1 DLST DMAP1 DNA2 DNAH17 DNAJA2 DNAJA3 DNAJC11 DNAJC17 DNAJC2 DNAJC3 DNLZ DNM2 DNMT1 DOCK5 DOHH DOLK DONSON DPAGT1 DPH5 DPH6 DRC12 DRC4 DROSHA DSCC1 DTYMK DUSP10 DUSP14 DUT DYNC1H1 DYNC1I2 DYRK2 E4F1 EAF1 EAPP EBNA1BP2 ECT2 EDC4 EED EEF1A1 EEF1E1 EEF1G EEF2 EEFSEC EFR3A EFTUD2 EGFR EIF1AD EIF2B2 EIF2B3 EIF2B4 EIF2B5 EIF2S1 EIF3A EIF3B EIF3C EIF3D EIF3E EIF3F EIF3G EIF3H EIF3I EIF3K EIF3L EIF3M EIF4A1 EIF4A3 EIF4E EIF4ENIF1 EIF5 EIF5A EIF5B EIF6 ELAC2 ELMO1 ELMOD1 ELOB ELOC ELP1 ELP2 ELP3 ELP5 ELP6 EMC1 EMC3 EMC6 EMG1 ENTREP1 EPRS1 ERAL1 ERCC2 ERCC3 ERH ESCO2 ESD ESF1 ESPL1 ETF1 EXO1 EXOC1 EXOC2 EXOC4 EXOC8 EXOSC10 EXOSC2 EXOSC3 EXOSC4 EXOSC5 EXOSC8 EXOSC9 EXT2 FAM204A FAM32A FAM50A FANCD2 FARSA FARSB FASTKD5 FAU FBL FBXW11 FCF1 FDPS FDX2 FDXR FEN1 FGF14 FIG4 FIP1L1 FKBP8 FKBPL FLNB FNBP4 FNDC9 FNTA FNTB FOSL1 FOXA2 FOXK1 FOXP1 FOXR2 FSD1 FTSJ3 FUT8 FXN GAB1 GABPA GANAB GAPDH GAR1 GART GATB GCN1 GEMIN2 GEMIN4 GEMIN5 GEMIN6 GEMIN8 GET1 GET3 GET4 GFER GFM1 GFPT1 GGPS1 GINS1 GINS2 GINS3 GLMN GLOD5 GMCL2 GMPPB GMPS GNA11 GNAS GNB1L GNB2 GNL2 GNL3 GNL3L GOLT1B GOSR2 GPKOW GPN1 GPN2 GPR55 GPS1 GPX4 GRB2 GRPEL1 GRPEL2 GRWD1 GSAP GSPT1 GTF2A1 GTF2B GTF2E1 GTF2E2 GTF2F2 GTF2H1 GTF2H2 GTF2H3 GTF2H4 GTF3C1 GTF3C4 GTF3C5 GTPBP4 GTSF1 GUK1 H1-3 H1-4 H2AC11 H2AC12 H2AC13 H2AC20 H2AC6 H2AC8 H2AZ1 H2BC11 H2BC12 H2BC15 H2BC3 H3-3A H3C1 H3C2 H3C4 H3C6 H3C7 H3C8 H4C1 H4C12 H4C2 H4C4 HARS1 HAUS1 HAUS2 HAUS3 HAUS4 HAUS5 HAUS7 HAUS8 HCCS HCFC1 HDAC1 HDAC3 HDGF HEATR1 HEATR3 HECTD1 HELLS HEMK2 HGS HHEX HINFP HIRA HMGB1 HMGCS1 HNF1B HNRNPA1 HNRNPC HNRNPK HNRNPU HPCAL4 HRNR HSBP1 HSD17B10 HSD17B12 HSP90AB1 HSP90B1 HSPA5 HSPA8 HSPA9 HSPD1 HSPE1 HUS1 HUWE1 HYOU1 HYPK IARS1 IARS2 ICE1 IDI1 IFNA1 IFNA6 IFNA7 IGBP1 IGF1R IK IL38 ILF2 IMP3 IMP4 IMPDH2 INCENP INO80 INPP5K INTS1 INTS11 INTS2 INTS3 INTS4 INTS6 INTS7 INTS8 INTS9 IPO11 IPO13 IPO7 IPO9 IRF3 IRS2 ISCU ISY1 ITGB1 ITGB3 JTB JUN JUNB KANSL2 KARS1 KAT8 KCTD10 KDM8 KDSR KEAP1 KIF11 KIF18B KIF20A KIF20B KIF23 KIF4A KIN KLF5 KMT2A KMT2D KNTC1 KPNA6 KPNB1 KRR1 KRT12 KRTAP5-3 LAGE3 LAMTOR1 LARP7 LARS1 LARS2 LAS1L LAYN LCE3D LDHA LDHAL6B LDLR LENG1 LEPROT LETM1 LHX2 LIAS LIN54 LIN9 LONP1 LPAR2 LRR1 LSM10 LSM11 LSM12 LSM2 LSM3 LSM4 LSM5 LSM7 LSM8 LTO1 LY9 LZIC MAD1L1 MAD2L1 MAEL MAFK MAGEA1 MAK16 MANF MAP3K7 MARS2 MASTL MAT2A MAU2 MBD2 MBTPS1 MCL1 MCM2 MCM3 MCM3AP MCM4 MCM5 MCM6 MCM7 MCMBP MCOLN1 MCRS1 MDM2 MDN1 MECR MED11 MED12 MED14 MED17 MED18 MED20 MED21 MED22 MED27 MED29 MED30 MED4 MED7 MEPCE MESD METAP1 METAP2 METTL16 MFN1 MFN2 MGAT1 MICAL3 MICOS10 MIDEAS MIGA2 MIOS MIPEP MIS12 MIS18A MIS18BP1 MLST8 MMACHC MMP21 MMS19 MNAT1 MOB4 MOGS MORN1 MPHOSPH10 MPHOSPH9 MPP2 MPRIP MRE11 MRPL10 MRPL12 MRPL14 MRPL15 MRPL16 MRPL17 MRPL18 MRPL2 MRPL20 MRPL22 MRPL23 MRPL27 MRPL28 MRPL3 MRPL33 MRPL36 MRPL37 MRPL38 MRPL39 MRPL4 MRPL40 MRPL41 MRPL42 MRPL43 MRPL44 MRPL45 MRPL46 MRPL47 MRPL48 MRPL49 MRPL52 MRPL53 MRPL54 MRPL55 MRPL57 MRPL9 MRPS11 MRPS12 MRPS14 MRPS15 MRPS16 MRPS17 MRPS18A MRPS2 MRPS21 MRPS23 MRPS25 MRPS27 MRPS28 MRPS30 MRPS6 MRPS7 MRTO4 MS4A2 MSMO1 MSRB3 MSTO1 MTA2 MTBP MTCH2 MTERF4 MTG2 MTHFD1 MTOR MTR MTREX MTRR MTX2 MTX3 MVD MVK MYBBP1A MYH9 MYO9B MYRF MZT1 NAA15 NAA20 NAA25 NAA35 NAA38 NACA NADK2 NAF1 NAGLU NAMPT NAPA NARS1 NARS2 NAT10 NCAPD2 NCAPG NCAPG2 NCAPH2 NCBP1 NCBP2 NCKAP1 NCOA6 NDC80 NDOR1 NDRG3 NDUFAF1 NEDD1 NEDD8 NELFA NELFB NELFCD NFKBIL1 NFS1 NGDN NHLRC2 NHP2 NIFK NIP7 NIPBL NLE1 NMD3 NME6 NMT1 NOB1 NOC3L NOC4L NOL10 NOL11 NOL12 NOL6 NOM1 NOP10 NOP16 NOP53 NOP56 NOP58 NOSIP NPC2 NPLOC4 NPM1 NPNT NR1D1 NRCAM NRDE2 NRF1 NSA2 NSF NSFL1C NSL1 NSMCE1 NSMCE2 NSMCE3 NSUN4 NTMT2 NUBP1 NUBP2 NUCLEOLIN NUDC NUDCD3 NUDT15 NUDT21 NUF2 NUFIP1 NUFIP2 NUP107 NUP133 NUP214 NUP43 NUP54 NUP85 NUP88 NUP93 NUS1 NUTF2 OGDH OGN OIP5 OPA1 ORC1 ORC2 ORC5 ORC6 ORM2 OSBP OSBPL9 OSGEP OST4 OSTC OTOR OTUD5 OXA1L OXSM PABPN1 PAF1 PAFAH1B1 PAICS PAK1IP1 PAK2 PALD1 PAPOLA PAPSS1 PARG PARN PARS2 PAX2 PAXBP1 PAXIP1 PBRM1 PCBP2 PCDHA4 PCID2 PCNA PCNT PCYT1A PCYT2 PDAP1 PDCD11 PDCD2L PDCD5 PDCD7 PDCL PDCL3 PDIA3 PDLIM7 PDRG1 PDS5B PDSS2 PELO PELP1 PES1 PEX1 PFAS PFDN2 PFDN5 PFDN6 PFN1 PGAM1 PGD PGGT1B PGK1 PGM3 PGS1 PHAX PHB1 PHB2 PHF5A PI4KA PIGQ PIK3R4 PISD PKM PKMYT1 PKN2 PLK1 PLSCR5 PMF1 PMPCA PMPCB PMVK PNKP PNN PNPO PNPT1 POLA1 POLA2 POLD1 POLD2 POLD3 POLE POLE2 POLG2 POLR1A POLR1B POLR1C POLR1D POLR1E POLR1F POLR1G POLR1H POLR2A POLR2B POLR2C POLR2D POLR2E POLR2G POLR2H POLR2I POLR2J POLR2K POLR2L POLR2M POLR3A POLR3B POLR3C POLR3F POLR3H POLR3K POLRMT POP1 POP5 POP7 POPDC1 PPA1 PPAN PPAT PPCDC PPCS PPIE PPIL1 PPIL2 PPIL4 PPM1G PPP1CB PPP1R11 PPP1R12A PPP1R21 PPP1R8 PPP2CA PPP2R1A PPP2R3C PPP4C PPP6C PRAF2 PRDM15 PRDX4 PRDX6 PREB PRELID1 PRELID3B PRIM1 PRIM2 PRKCSH PRMT1 PRMT5 PRMT7 PRP4K PRPF19 PRPF3 PRPF38A PRPF38B PRPF39 PRPF4 PRPF40A PRPF6 PRPF8 PRR19 PSMA1 PSMA2 PSMA3 PSMA4 PSMA5 PSMA7 PSMB1 PSMB6 PSMB7 PSMC5 PSMC6 PSMD14 PSMD3 PSMD4 PSMD7 PSMD8 PSMG2 PSMG3 PSMG4 PSTK PTAR1 PTBP1 PTCD1 PTPA PTPN11 PUF60 PWP1 PWP2 PYM1 PYROXD1 QRICH1 QRSL1 RAB35 RAB5B RAB6A RABGGTA RABGGTB RAC1 RACGAP1 RACK1 RAD1 RAD17 RAD21 RAD50 RAD51 RAD51D RAD9A RAE1 RAN RANGAP1 RAPGEF1 RAPH1 RARS1 RARS2 RBBP4 RBBP5 RBBP8 RBM14 RBM17 RBM18 RBM19 RBM22 RBM25 RBM28 RBM33 RBM34 RBM39 RBM48 RBM8A RBMX2 RBMXL1 RBX1 RCC1 RCC1L RCL1 RECQL4 REEP6 RER1 REV1 REV3L REXO2 RFC1 RFC2 RFC5 RFK RFT1 RGP1 RGSL1 RIF1 RINT1 RIOK1 RNASEH2A RNASEH2B RNASEH2C RNASEK RNF20 RNF40 RNPC3 ROMO1 RPA1 RPA2 RPA3 RPAIN RPAP1 RPAP2 RPE RPF2 RPIA RPL10 RPL10A RPL11 RPL12 RPL13 RPL15 RPL17 RPL18 RPL18A RPL19 RPL21 RPL23 RPL23A RPL24 RPL26 RPL27 RPL27A RPL3 RPL30 RPL31 RPL32 RPL34 RPL35 RPL35A RPL36 RPL36A RPL36AL RPL37 RPL37A RPL38 RPL39 RPL4 RPL5 RPL6 RPL7 RPL7A RPL7L1 RPL8 RPL9 RPLP0 RPLP1 RPLP2 RPN1 RPN2 RPP14 RPP21 RPP30 RPP38 RPRD1B RPS10 RPS11 RPS12 RPS13 RPS14 RPS15 RPS15A RPS16 RPS17 RPS18 RPS19 RPS19BP1 RPS2 RPS20 RPS21 RPS23 RPS24 RPS25 RPS26 RPS27 RPS27A RPS28 RPS29 RPS3 RPS4X RPS5 RPS6 RPS6KA4 RPS7 RPS8 RPS9 RPSA RPTOR RPUSD4 RRM1 RRM2 RRN3 RRP12 RRP15 RRP36 RRP7A RRP9 RRS1 RSL1D1 RSL24D1 RTCA RTCB RTEL1 RTF1 RUVBL1 RUVBL2 SACM1L SAE1 SAMM50 SAP18 SARS2 SART3 SATL1 SBNO1 SCAP SCD SCD5 SCFD1 SCN10A SDAD1 SDE2 SDHA SDHB SDHD SEC13 SEC61A1 SEC61B SEC61G SEC62 SEC63 SEH1L SENP6 SEPHS1 SEPHS2 SEPSECS SERBP1 SF1 SF3A1 SF3A2 SF3A3 SF3B1 SF3B2 SF3B3 SF3B4 SF3B5 SF3B6 SFPQ SFSWAP SFXN3 SGMS2 SHOC2 SIN3A SKA2 SKIC2 SKIC8 SKP1 SKP2 SLC12A7 SLC22A15 SLC25A22 SLC25A26 SLC25A32 SLC2A1 SLC35A4 SLC35B1 SLC35B2 SLC38A2 SLC39A7 SLC3A2 SLC41A2 SLC45A3 SLC47A2 SLC7A11 SLC7A3 SLC7A6OS SMARCA4 SMARCB1 SMARCC1 SMARCE1 SMC1A SMC3 SMC4 SMC5 SMC6 SMG1 SMG5 SMG9 SMN1 SMPD4 SMU1 SNAP23 SNAPC1 SNAPC2 SNAPC5 SNF8 SNRNP200 SNRNP25 SNRNP27 SNRNP35 SNRNP40 SNRNP70 SNRPA1 SNRPB SNRPD1 SNRPD2 SNRPD3 SNRPE SNRPF SNU13 SNUPN SNW1 SNX14 SOD1 SOD2 SP1 SPC24 SPCS3 SPRTN SPTLC1 SPTLC2 SPTSSA SRBD1 SRCAP SRF SRFBP1 SRP19 SRP68 SRP72 SRP9 SRPRA SRSF1 SRSF10 SRSF2 SRSF3 SRSF6 SRSF7 SSB SSBP1 SSC4D SSU72 STAG2 STK39 STRAP STRIP1 STT3A STX4 STX7 SUB1 SUCO SUGP1 SUGT1 SUMO2 SUPV3L1 SURF6 SUZ12 SYMPK SYS1 TAF10 TAF11 TAF12 TAF1B TAF1C TAF1D TAF2 TAF5 TAF6 TAF7 TAF8 TAMM41 TANGO6 TARDBP TARS1 TARS2 TBCA TBCB TBCC TBCCD1 TBCD TBL1X TBL3 TBP TCERG1 TCP1 TDG TECR TEFM TEKT4 TELO2 TERF1 TERF2 TEX10 TEX30 TFB2M TFRC TGS1 THAP11 THG1L THOC1 THOC2 THOC3 THOC5 THOC6 THUMPD1 TICRR TIMELESS TIMM10 TIMM13 TIMM17A TIMM23 TIMM44 TIMM50 TIMM9 TINF2 TIPIN TIPRL TLE3 TLK2 TLN1 TLR6 TMA16 TMED10 TMEM208 TMEM242 TMEM258 TMEM80 TMX2 TNFSF11 TNPO1 TNPO3 TOE1 TOMM22 TOMM40 TOMM70 TONSL TOP2A TOPBP1 TPH2 TPI1 TPR TPRKB TPT1 TPX2 TRAF3 TRAIP TRAPPC1 TRAPPC13 TRAPPC3 TRAPPC4 TRAPPC5 TRAPPC8 TRIAP1 TRIM39 TRMT10C TRMT112 TRMT6 TRMT61A TRMU TRNT1 TRRAP TRUB2 TSEN15 TSEN34 TSFM TSG101 TSLIG1 TSLIG3B TSR1 TSR2 TTC1 TTC14 TTC27 TTC33 TTC4 TTC7A TTF2 TTK TUBA1A TUBA1B TUBA1C TUBB TUBD1 TUBG1 TUBGCP2 TUBGCP3 TUBGCP4 TUFM TUT1 TWNK TXN TXN2 TXNL4A TXNL4B TXNRD1 TYMS U2AF1 U2AF2 U2SURP UBA1 UBA2 UBA3 UBA52 UBA6 UBB UBE2E3 UBE2F UBE2H UBE2I UBE2L3 UBE2M UBL5 UBR4 UBR5 UFD1 UGGT1 UGP2 UHRF1 UMPS UNC45A UNC5A UPF1 UQCC1 UQCC2 UQCR10 UQCRC1 UQCRC2 UQCRFS1 URB2 URI1 USO1 USP16 USP36 USP37 USP39 USP5 USP6NL USP7 USPL1 UTP11 UTP15 UTP18 UTP23 UTP25 UTP4 UTP6 UXS1 UXT VAC14 VARS2 VBP1 VCP VEZF1 VHL VMA12 VMA22 VMP1 VPS13A VPS16 VPS18 VPS25 VPS29 VPS45 VPS4B VRK1 WARS1 WARS2 WASHC1 WASHC3 WBP11 WBP4 WDR12 WDR18 WDR25 WDR3 WDR33 WDR4 WDR43 WDR48 WDR5 WDR70 WDR73 WDR74 WDR75 WDR77 WDR82 WEE1 WIPF2 WSB2 XAB2 XPO1 XRCC1 XRCC2 XRCC3 XRN2 XYLT2 YAE1 YARS1 YARS2 YEATS2 YEATS4 YJU2B YKT6 YRDC ZBTB1 ZBTB17 ZBTB7A ZCCHC9 ZFAND5 ZFC3H1 ZMAT5 ZMYM6 ZNHIT2 ZNHIT6 ZPR1 ZW10 ZWINT

Column: elife-101299-supp10.xlsx-3D_negative-RABGGTA
Genes (931): AARS1 AARS2 AASDHPPT ACSL4 ACTR10 ACTR2 ACTR3 ACTR8 ACVR1 ADAT1 ADAT2 ADCY1 ADCYAP1 ADNP ADSL AFG3L2 AKT1 ALG1 ALG14 ALG2 ALG5 ALG8 ALYREF AMOTL1 ANAPC10 ANAPC11 ANAPC5 ANKLE2 ANO5 ANXA11 AP1M1 AP2M1 AQP4 ARCN1 ARF1 ARF6 ARGLU1 ARHGAP27 ARID5B ARIH1 ARL2 ARMC5 ARPC3 ARPC4 ASCL5 ASNS ATL2 ATP1A1 ATP2A2 ATP5F1A ATP5F1B ATP5PD ATP6V0B ATP6V0C ATP6V0D1 ATP6V1A ATP6V1B2 ATP6V1G1 ATP9B ATPAF2 ATPSCKMT ATR ATRIP AURKAIP1 B3GAT3 BANF1 BARD1 BCCIP BCL2L1 BECN1 BEST2 BHMT BIRC5 BIVM BLM BMS1 BNIP1 BORCS5 BPIFB6 BPTF BRF1 BRF2 BRK1 BTF3 BUB3 C12orf57 C5AR2 CABP7 CACNA2D4 CAP1 CAPRIN1 CARS2 CBX4 CCNA2 CCNB2 CCNG2 CCNH CCT2 CCT3 CCT5 CCT7 CCT8 CDC37 CDIPT CDK1 CDK7 CDK9 CDS2 CENPA CENPM CENPN CENPO CENPU CEP192 CEPT1 CFAP20 CHD4 CHERP CHMP3 CHMP6 CHMP7 CHORDC1 CIAO1 CLASRP CLDN15 CLDN20 CLEC7A CLP1 CLSTN1 CLTC CMTR1 CNOT10 CNOT11 CNOT3 COA5 COG2 COG4 COG6 COG8 COMMD8 COPS5 COPS6 COQ4 COQ5 COX11 COX17 COX6C CPAP CPSF1 CPSF4 CRAMP1 CRCP CRKL CSNK1A1 CSNK2B CSTF2 CTDNEP1 CTDP1 CTIF CTRB1 CUL9 CXXC1 CYC1 CYFIP1 CYTH4 DAD1 DARS1 DBR1 DCLRE1B DCP2 DCTN1 DCTN5 DCTN6 DDB1 DDX1 DDX10 DDX11 DDX27 DDX3X DDX47 DDX49 DDX5 DHDDS DHFR DHPS DHX33 DHX37 DHX38 DIDO1 DIMT1 DIS3 DKC1 DLD DLX6 DMAC2L DMAP1 DNA2 DNAJA3 DNAJC11 DNAJC17 DNAJC2 DNAJC27 DNM1L DNMT1 DOCK5 DOHH DPAGT1 DPH2 DPH5 DTYMK DUSP12 DYNC1I2 E4F1 EAPP ECT2 EEF1E1 EEF1G EEF2 EEFSEC EHD1 EIF1AD EIF2B1 EIF2B2 EIF2B3 EIF2B5 EIF2S1 EIF3E EIF3F EIF3G EIF3H EIF3K EIF3L EIF5 EIF6 ELAC2 ELOB ELP1 ELP2 ELP5 ELP6 EMC1 EMC3 ENTREP3 EPRS1 ERAL1 ERCC2 ERCC6L ERF ESF1 ESPL1 EXOC1 EXOC4 EXOC8 EXOSC10 EXOSC2 EXOSC9 FAM20A FANCD2 FARS2 FARSA FAU FCHO2 FDPS FDXR FEN1 FGF5 FKBP9 FLAD1 FNTA FNTB FOXA1 FOXK2 FTSJ3 FXN G6PC1 GANAB GAPDH GAR1 GART GATB GCC2 GCLC GCNT7 GEMIN6 GEMIN7 GEMIN8 GET1 GET3 GET4 GFM1 GFM2 GFPT1 GGPS1 GINS2 GINS4 GLRX5 GMPPB GNA11 GNB2 GOLT1B GOSR1 GPAA1 GPN1 GPN2 GPS1 GPX4 GRPEL1 GRWD1 GSPT1 GTF2A1 GTF2H1 GTF2H3 GTF3C1 GUK1 H1-3 H2AC6 H2AC8 H3C2 H3C7 HARS1 HAUS3 HAUS4 HAUS5 HAUS7 HCFC1 HEATR1 HECTD1 HHEX HINFP HNF1B HNRNPA1 HNRNPK HNRNPL HNRNPU HOMER3 HS3ST1 HSD17B10 HSPA9 HSPD1 HSPE1 HTR3A HTT HUS1 HUWE1 HYPK ID1 IL6ST IMMT IMP3 IMP4 IMPDH2 INPP5A INPP5K INSL3 INTS3 INTS6 INTS7 INTS9 IPO13 IQCE IRGQ ITGB3 ITGB8 IZUMO1R KANSL2 KARS1 KAT8 KCNJ9 KCNQ1 KCTD10 KDSR KIF20A KIF23 KLF5 KLF6 KMT2D KNTC1 KPNA1 KRI1 KRR1 KRT4 KRTAP4-9 LARS1 LARS2 LCE1C LDLRAD1 LEMD2 LENG1 LEPROT LETM1 LIN28B LIN54 LIN9 LIPT1 LMBR1 LMNTD2 LONP1 LPAR2 LRG1 LRR1 LSM10 LSM11 LSM2 LSM4 LSM6 LTA LTO1 LY6G5C LY6S MAK16 MAPK10 MAPKAP1 MASTL MAU2 MBD2 MBOAT1 MBTPS1 MCL1 MCM10 MCM2 MCM3 MCM4 MCM5 MCMBP MCRS1 MDN1 ME3 MED11 MED20 MED21 MED22 MED30 MED4 MED8 METAP1 METAP2 MFN1 MGAT1 MIOS MIS12 MLST8 MMP21 MNT MOGS MON2 MRE11 MRPL10 MRPL14 MRPL15 MRPL16 MRPL2 MRPL20 MRPL22 MRPL23 MRPL28 MRPL36 MRPL37 MRPL41 MRPL44 MRPL45 MRPL46 MRPL48 MRPL52 MRPL53 MRPL54 MRPL55 MRPL57 MRPS16 MRPS17 MRPS18A MRPS21 MRPS25 MRPS30 MRPS34 MRPS6 MRTO4 MSN MSTO1 MTG2 MTHFD1 MTOR MTR MTREX MTRR MTX3 MVK MYH9 MYRF NAA20 NAA25 NACA NAP1L2 NARS1 NAT1 NAT10 NCAPH NCBP1 NCKAP1 NDOR1 NDUFA1 NDUFV2 NECAP2 NEDD8 NELFB NELFCD NFS1 NHP2 NINJ2 NIP7 NIPBL NLE1 NMT1 NOC3L NOL12 NOL6 NOM1 NOP16 NOP56 NOP58 NOTCH2 NPY NSL1 NSMCE1 NSMCE3 NSMCE4A NUBP1 NUBP2 NUDCD3 NUFIP1 NUFIP2 NUP107 NUP133 NUP160 NUP43 NUP88 NUS1 OIP5 OPA1 ORC1 ORC5 ORC6 OSGEP OSTC OVGP1 OXSM PABPN1 PACSIN3 PAF1 PAK1IP1 PAK2 PALM PAPSS1 PARG PARS2 PAX2 PAXBP1 PAXIP1 PCBD1 PCDHA5 PCID2 PCNA PCYT1A PDAP1 PDCD11 PDCD2L PDIA3 PDPK1 PDS5A PELO PFDN1 PFDN2 PFDN5 PFDN6 PFN1 PGAM1 PGD PGK1 PHAX PHB2 PIGQ PIK3R4 PISD PKM PKN2 PLPP2 PMEPA1 PMF1 PMPCA PMPCB PMVK PNPT1 POLD1 POLE2 POLG2 POLR1D POLR1E POLR2E POLR2L POLR3A POLR3C POLR3H POLR3K POLRMT POP1 POP5 POP7 PPAN PPIL1 PPIL2 PPM1G PPP1R10 PPP1R12A PPP1R15B PPP1R8 PPP2CA PPP2R1A PPP2R2A PPP2R3C PPP4C PPP6C PPWD1 PRDM10 PRELID1 PRIM1 PRKN PRKRIP1 PRPF19 PRPF3 PRPF4 PSMA1 PSMG3 PSMG4 PTAR1 PTBP1 PTCD1 PTMA PTPN11 PXN QRICH1 RAB31 RABGGTB RAC1 RACK1 RAD1 RAD50 RAD51 RAD51D RAD54L2 RAD9A RANGAP1 RAPGEF1 RAPH1 RARS1 RBBP8 RBM14 RBM17 RBM19 RCBTB1 RCC1 RCL1 RECQL4 REV3L REXO2 RFC2 RFC5 RFK RFT1 RGP1 RHEB RINT1 RIOK1 RNASEH2A RNASEH2B RNASEH2C RNPC3 ROMO1 RPA1 RPAP1 RPAP2 RPF2 RPL10 RPL19 RPL23 RPL23A RPL24 RPL36AL RPL38 RPL4 RPL6 RPN1 RPN2 RPP21 RPP38 RPRD1B RPS10 RPS19BP1 RPS21 RPS23 RPS24 RPS3 RPS5 RPS9 RPTOR RRP36 RRP7A RRP9 RSL1D1 RTCB RTEL1 RUVBL1 RUVBL2 SACM1L SAMD1 SAMM50 SAP18 SARS2 SBNO1 SCAP SCD SCD5 SCFD1 SDE2 SEC13 SEC61A1 SECISBP2 SELENOK SEPHS2 SEPSECS SETD1A SFRP2 SGPP2 SHOC2 SKA2 SKP1 SLC25A22 SLC25A26 SLC2A1 SLC35B2 SLC35E4 SLC3A2 SLC43A2 SLC5A2 SLF2 SMAD7 SMARCA4 SMARCE1 SMC1A SMC3 SMC5 SMC6 SMG5 SMN1 SMPD4 SNAPC1 SNAPC2 SNAPC3 SNAPC5 SNRNP200 SNRNP25 SNRNP35 SNRNP40 SNRPB2 SNRPD2 SNUPN SOS1 SP1 SPC24 SPCS3 SPRTN SPSB4 SPTLC1 SRBD1 SRP72 SRP9 SRPRA SRRD SRSF2 SRSF6 SSB SSU72 ST6GALNAC2 ST7L STAMBPL1 STING1 STRAP STT3A SUGT1 SUPV3L1 SYNGR3 SYS1 TADA2A TAF1C TAF1D TAF5 TAF6 TARDBP TBC1D5 TBCA TBCB TBCC TBCD TCP1 TECR TEFM TERF1 TFAP2B TFB2M TFRC TGIF2 THG1L THOC1 THOC2 THOC3 THOC5 THOC6 THUMPD2 TIMM10 TIMM13 TIMM22 TIMM50 TKT TMED10 TMEM209 TMEM242 TMEM42 TMX2 TNPO3 TONSL TOP2A TOP3A TPRKB TPT1 TRAF3 TRAPPC3 TRAPPC4 TRAPPC8 TRIAP1 TRIM39 TRMT112 TRMT6 TRMT61A TRNAU1AP TRRAP TRUB2 TSG101 TSLIG1 TSLIG3B TTC1 TTC14 TTC4 TTK TUBB TUBD1 TUBG1 TUBGCP2 TUBGCP4 TUBGCP5 TUFM TUT1 TXN TXNIP TXNL4A U2AF1 U2AF2 UBA2 UBA3 UBA52 UBALD2 UBE2J2 UBE2L3 UBE2M UBE2T UBR4 UBR5 UHRF1 ULK2 UMPS UQCC1 UQCR10 UQCRC1 URM1 USO1 USP4 UTP15 UTP18 UTP23 UTP6 UXT VARS1 VBP1 VCP VMA22 VMP1 VPS13A VPS16 VPS18 VPS25 VPS29 VPS45 VPS4B WARS2 WASHC3 WDR18 WDR24 WDR3 WDR5 WDR53 WDR59 WDR7 WDR70 WDR77 WIPF2 WRAP53 XAB2 XRCC2 XRCC3 XYLT2 YAE1 YARS1 YARS2 YES1 YJU2B YRDC ZBTB1 ZBTB38 ZCCHC9 ZNHIT2 ZRSR2 ZSCAN12 ZWINT ZYG11B

Column: elife-101299-supp10.xlsx-3D_positive-TSC1
Genes (46): AIMP1 ARHGEF3 BRD7 CASP3 CASP9 CBFB CHRAC1 CTNNA1 CTSL DAPK3 DDIT4 DDX46 DNASE1L2 DR1 DRAP1 FBXW7 FOXJ3 GNA13 HMG20A INPPL1 KCTD5 LCE3E LYZL1 METTL14 METTL3 MYL6 NF2 NKX3-2 PALM3 PIK3CA PTPN12 RAB40C RAD51AP2 RCOR1 RHBG RWDD1 SETD5 SOX4 TEAD3 TGFBR1 TP53 TSC2 VGLL4 WAC WTAP ZEB1

Column: elife-101299-supp11.xlsx-hypoxia_and_3D_selective_in_DEG-RUNX3
Genes (37): APH1A ARF1 CCDC137 DET1 FERMT2 GALNT1 GNB1 HEATR3 JRK MED25 MED26 MEF2D METTL3 NADK2 NIPA2 PAXBP1 PDHA1 PDHX PHF23 PMM2 PRPF18 RAB32 RNASEK SAP30BP SART3 SKP2 SLC66A1 SMAD4 SOCS5 TEX261 TGFBR3 THUMPD2 TKT TSC2 TSEN54 TUBA1A WDR24

Column: elife-101299-supp11.xlsx-hypoxia_and_3D_selective_in_DEG-GTF2H5
Genes (26): ACACA ATP9A CAMLG CHPF COMMD6 COX17 CYC1 CYP51A1 ESD FASN FOXP1 GARIN5A GET4 INSIG1 MRPL54 MRPS33 NDUFA6 NUAK1 PDGFRB PPOX RPL27 SLC25A20 SPDYA STOML2 TOMM20 ZSWIM7
